Paper: PMC4558116
Gene lists read by software from the paper's tables and supplementary files (Rummagene). Names were converted to human gene symbols, whatever the organism studied; row order is not kept.

Column: oncotarget-06-14796.nxml--Genes
Caption: Cyclin D2EBI3IκBαMCL-1RhoAAKTBCL6HDAC2HDAC3NEMORIPK1TYK2
Genes (8): AKT1, BCL6, EBI3, HDAC2, HDAC3, IKBKG, RIPK1, TYK2
